Paper: PMC11152643
Source: Rummagene, which extracts columns of genes from supplementary tables. Genes are given as human symbols even where the study used another organism, and not in the table's order.

Column: NXG-2024-100017.nxml-Table-Gene
Genes (5): VCP, CHCHD10, TARDBP, SQSTM1, SOD1
